Paper: PMC13663681
Gene lists read by software from the paper's tables and supplementary files (Rummagene). Names were converted to human gene symbols, whatever the organism studied; row order is not kept.

Column: pnas.2612755123.sapp.pdf-7-Gene_Target
Genes (6): RUVBL1, DPCD, SPAG1, RUVBL2, GAPDH, DNAAF19
